Paper: PMC10974799
Source: Rummagene, which extracts columns of genes from supplementary tables. Genes are given as human symbols even where the study used another organism, and not in the table's order.

Column: viruses-16-00330.nxml-Table_1-Primers
Genes (8): IFIH1 GAPDH DHX58 STING1 TBK1 IRF1 MAVS IRF7
